Paper: PMC11377239
Source: Rummagene, which extracts columns of genes from supplementary tables. Genes are given as human symbols even where the study used another organism, and not in the table's order.

Column: fimmu-15-1447317.nxml-Table_5-Unnamed_0
Genes (9): CCL13 CCL2 CCL8 CD5 CD6 CXCL1 CXCL11 HGF SIRT2

Column: DataSheet1.docx-1-Abbreviation
Genes (38): ADA ARTN AXIN1 CCL11 CCL19 CCL20 CCL23 CCL25 CCL28 CCL3 CCL4 CD40 CDCP1 CST5 CX3CL1 CXCL1 CXCL10 CXCL11 CXCL5 CXCL6 CXCL9 DNER FGF19 GDNF HGF IFNG IL10 IL10RA IL10RB IL12B IL13 IL2 IL2RB IL4 IL5 IL6 IL7 NGF

Column: DataSheet1.docx-1-Abbreviation_1
Genes (35): CCL13 CCL2 CCL7 CCL8 CD244 CD274 CD5 CD6 CD8A CSF1 IL17A IL18 IL20RA KITLG LIF LIFR LTA MMP10 NRTN NTF3 OSM S100A12 SIRT2 SLAMF1 STAMBP SULT1A1 TGFA TNF TNFRSF11B TNFRSF9 TNFSF10 TNFSF11 TNFSF12 TNFSF14 TSLP

Column: DataSheet1.docx-2-Immune_system; DataSheet1.docx-7-variable
Genes (42): CCL11 CCL19 CCL2 CCL20 CCL3 CCL4 CD274 CD40 CD8A CSF1 CXCL1 CXCL10 FLT3LG HGF IFNG IL10 IL10RA IL10RB IL12B IL13 IL17A IL17C IL18 IL20RA IL22RA1 IL2RB IL4 IL5 IL6 IL7 LIF LIFR LTA OSM S100A12 TNF TNFRSF11B TNFRSF9 TNFSF11 TNFSF12 TNFSF14 TSLP

Column: DataSheet1.docx-2-Signal_transduction; DataSheet1.docx-6-variable
Genes (35): ARTN AXIN1 CCL11 CCL13 CCL19 CCL2 CCL20 CCL23 CCL25 CCL28 CCL3 CCL4 CCL7 CD274 CX3CL1 CXCL1 CXCL10 CXCL11 CXCL5 CXCL6 CXCL9 DNER FGF19 FLT3LG GDNF HGF IL2RB IL5 IL6 KITLG NRTN NTF3 TGFA TNF TNFSF10

Column: DataSheet1.docx-2-Disease; DataSheet1.docx-9-variable
Genes (10): ADA AXIN1 FGF19 FLT3LG IL10 IL17A IL18 IL6 KITLG TGFA

Column: DataSheet1.docx-2-Metabolism; DataSheet1.docx-8-variable
Genes (7): AXIN1 CSF1 IFNG IL6 LIFR STAMBP TGFA

Column: DataSheet1.docx-2-Others; DataSheet1.docx-5-variable
Genes (8): CCL8 CD5 CD6 CDCP1 CST5 MMP10 SIRT2 SLAMF1

Column: DataSheet1.docx-4-Biomarker
Genes (69): ADA ARTN AXIN1 CCL11 CCL13 CCL19 CCL2 CCL20 CCL23 CCL25 CCL28 CCL3 CCL4 CCL7 CCL8 CD244 CD274 CD40 CD5 CD6 CDCP1 CSF1 CST5 CX3CL1 CXCL1 CXCL10 CXCL11 CXCL5 CXCL6 CXCL9 DNER FGF19 FGF21 FGF23 FGF5 FLT3LG GDNF IL10 IL10RA IL10RB IL12B IL17A IL17C IL18 IL2RB IL6 IL7 KITLG LIF LIFR LTA MMP1 MMP10 NRTN OSM PA2G4 S100A12 SIRT2 SLAMF1 STAMBP SULT1A1 TGFB1 TNF TNFRSF11B TNFRSF9 TNFSF10 TNFSF11 TNFSF12 TNFSF14
